Gene lists read by software from the paper's tables and supplementary files (Rummagene). Names were converted to human gene symbols, whatever the organism studied; row order is not kept.

Genes (8): C9, C12orf57, C5, C6, C3, C7, C4A, C2
Column: SC-015-D4SC02569E-s001.pdf-2-Atom

Genes (7): C7, C12orf57, C4A, C3, C2, C9, C5
Column: SC-015-D4SC02569E-s001.pdf-2-Atom_1

Genes (5): C6, C3, C7, C12orf57, C4A
Column: SC-015-D4SC02569E-s001.pdf-4-Atom_5

Paper: PMC11220600
